Gene lists read by software from the paper's tables and supplementary files (Rummagene). Names were converted to human gene symbols, whatever the organism studied; row order is not kept.

Genes (2355): BDP1, PRDM6, FAM168A, EFHD1, RNF181, KCNMB3, PTDSS1, WNT2, LTAP1, PYGO2, CRNKL1, SNX30, NPLOC4, ZNF189, EHD4, RCC2, RRP15, BET1L, LGALS1, PTGFR, HLA-DOB, MRPS25, LRRC57, RND2, KCTD16, ZC3H3, PLEKHG4B, EGR3, GSPT1, SIX5, NRDE2, PHKG2, STOX2, SMAGP, ZDHHC3, SNX12, CSE1L, ZBTB20, UMPS, ABR, CLIC5, INO80C, ITIH5, NLGN2, TNFAIP8, RPL15, POLI, ASH2L, ACTMAP, PIGQ, ST3GAL6, NUTM2A, ZNF557, PTK7, DNAH14, PPP1R12B, DTYMK, NUDT8, ARHGEF33, GLIS3, PEX7, ZBTB7A, WDFY4, SV2B, TMX4, NOS1, SAMD10, MCCD1, DLGAP1, C11orf68, GFER, EGFR, RAB44, EPB41L5, LETM1, PCYT1A, ANKH, SENP2, CACNB4, PIK3C2B, MMACHC, C6orf89, ULBP3, IFFO1, MFAP3L, TNFAIP2, TPCN1, PTAR1, PROM2, HYCC2, MYBPC3, JPH2, ACLY, PPIL6, STX6, EXTL3, ZBTB5, PEDS1, FGD6, RTN4RL2, ALG9, FOXD4L3, LRRC1, PITPNM3, ZNF425, ZNF621, HSPBAP1, CCSAP, FAM53A, RIC3, ZMYM2, ZNF471, TCF4, NCOA7, ARID4A, TM2D2, DMD, ZBTB9, FBXL22, EIF2B2, G3BP2, FAM120B, FAS, TM2D1, TAF8, CLHC1, LRRC14, ZNF329, CDK10, LRRC36, IFITM10, BRMS1, DERL2, XYLT1, TRPV2, RNASE7, KLHDC8A, LRRC8B, ZDHHC7, ARK2C, TET2, REPS2, ELFN2, PHF12, MRPS23, STK38L, THEMIS2, MTOR, CBX2, SUFU, EGLN3, PHKA2, VPS13A, B4GALT4, SNAP47, GABBR1, ATF7IP, GPRASP3, KDM4A, ZNF362, MAP2K6, RNF24, ZNF324, C10orf105, PRAF2, GPR20, GBA1, RFT1, NUDCD2, SLC38A4, FAF1, SNRNP48, PCYT1B, CDC7, TBC1D8B, VAV2, VWA2, BKGD, GORAB, CYP1A2, NXT2, GLS, CSGALNACT2, EBF2, C17orf67, HEYL, PPM1F, CATSPER4, NCBP1, SRRM3, CCDC149, SLC22A23, BRCA1, TMEM254, METAP1, RHOT1, CD151, HMGB1, STARD5, LRRC40, HPX, TXLNA, ACSS1, IRS2, EMP1, CELF2, FMN1, DIP2A, SETD7, UBE2R2, FOXJ1, BAD, BMF, PIP4K2C, PRMT2, JMJD4, CLCN6, ATP8A2, CNNM4, TIMM50, GTF2H5, ITGB1BP1, OSBPL10, RAB11FIP4, GDF7, GREM1, BRME1, ARMC10, CLDN10, CHST6, HYKK, ASPH, ZNF726, ZNF692, STRIP1, RPS24, SHANK3, ADAMTS2, BTN2A1, ZNF843, ATF7, OLIG1, PRIM1, RRAGD, DMGDH, PDE4B, TRPM6, HIPK2, CCR9, PLLP, VPS37A, GPSM2, FBXO22, MSH6, GCOM1, ADAMTS15, PCBD1, CHST14, ABHD17A, MYPN, FMN2, NRP1, DBNL, PKP2, DTWD2, DLC1, CKS1B, ATXN1, ZDHHC13, SLC30A4, NRGN, CHRNA10, EYA3, URB1, RBFOX3, LIFR, TBC1D4, PHACTR4, LRTM2, IFT56, TMEM167B, GALNT15, RAB3IP, KCNJ5, MECP2, TPTE2, CLIP3, APOA2, ZNF212, SUSD1, H2AJ, DYNLL2, MIEF2, KRABD3, FUS, SCARF1, CNPPD1, PHF21A, CFAP68, MBTPS2, IL17RB, SFPQ, RAB2A, KNSTRN, QDPR, ZNF597, CXXC4, GPKOW, GPN2, ACSL4, SMAD2, CMC1, RPS29, RNFT2, UBE3C, PRRC2C, ZNF721, STK11, EIF3A, CELF1, TSPEAR, ARPP19, IL6R, AGT, ANKMY1, ZNF736, BCL2L13, LRRC59, TTC6, FBXO28, NUP93, WIPF2, NT5C1A, RNF41, TMEM242, SIGMAR1, FOXD4L1, FGF13, RRN3, SP7, MAPKAPK2, TANGO6, RBBP5, NPY4R, FOXJ2, PDXDC1, HERC4, SLC30A6, AGTRAP, ZFP36L2, WASF3, BTBD7, ERBB4, NEDD4, SLC5A12, ZSCAN29, MAPK4, HAP1, KRT6C, UBQLN4, LFNG, ABCG4, ZFP69B, LZTFL1, CLCA2, UBE3B, USP45, AKAP13, LCA5L, PGRMC1, RAF1, SOD2, TBC1D10B, GRHL3, PDCD2, ALG14, CRY2, MFAP5, RPL37A, SUMF1, SATB1, EED, GARIN5A, SNCA, NCOR1, PPM1H, ZDHHC9, TACO1, CAPZA1, UBE2G2, GID4, PCSK5, FPGT, APC, TMEM221, TESC, OGFOD1, ZNF286A, DIDO1, SPTY2D1, USP40, PFDN6, CDS2, CASP8, RBM28, PPIP5K2, TXLNB, AGBL5, SYS1, TIMM10, RPH3A, TBL3, SERTAD3, MICALL1, RAPGEF6, LIMD1, GLT1D1, ZNF706, GPN1, TMCO4, NUMBL, VPS4A, FBXW2, GCNT1, MYL12A, SGSM2, SH3BP2, ZSCAN25, SH3TC2, TMEM9, KDM6B, IL18BP, TTLL4, PAX6, ARHGAP32, MAP3K13, TTLL11, SLIT1, PPP1R3G, FECH, CLCN7, NUTM2D, ZNF704, USP6NL, DAPK3, SNCB, RAP1A, RPL12, CCT4, ZYX, PPP2R2D, DRG1, CIMAP1D, MFGE8, PLEC, WBP2NL, FHL2, ABCC1, PGBD4, RAB6A, CMKLR1, MMADHC, AMOT, ALS2, ANKDD1A, CADM1, PSMA2, ITGAL, TPST2, ARHGAP19, CHRNE, TMEM181, ZNF746, ZNF528, TFEC, HSPG2, SLC38A9, CCDC43, MOB1A, RRAS2, ZNF609, FIZ1, TRNP1, KNCN, FBXL7, JTB, C3, GK5, GAS7, LRIT3, BRWD1, ATG4A, PSD4, SLC39A11, PRDM5, CKAP4, STEAP3, RAB3GAP1, IPO9, COL14A1, PHYHIPL, RAB11FIP1, FHAD1, TXN2, POLR1E, RALGAPA2, SYT6, TMEM184B, DPP8, REXO1, PIK3AP1, MYLK3, CTDSPL2, RPA1, ZNF280D, SHANK2, GALNT7, METTL1, KIF21B, AUNIP, ZNF326, AMMECR1, ENO3, ZFYVE26, RBM33, COLEC12, FEM1C, NR2F6, TRAF5, ABCA13, POFUT2, MED7, LDHA, USP54, ARIH1, AXL, SDE2, TMEM164, VPS13B, HSPA9, AKT3, C6orf62, ZNF397, B3GAT3, MXRA5, FRMD4B, MRAP2, PIK3CD, ANKRD33B, ZNF507, ELOF1, PLEKHA2, ARHGAP10, EARS2, CCDC85C, EVI2B, RBM20, KATNAL2, MLLT11, SFT2D2, GCNT2, TCF23, TFCP2L1, BCAS4, PGM3, GFOD1, FCHSD1, HIF1AN, DDIT4, FBXL18, BMS1, INF2, INPP5D, SURF6, ZDHHC11, GATA6, IGSF3, ZFAND2A, CNTNAP5, IMP4, SLC26A1, EXOC8, TIRAP, ERI2, MOBP, LEPROT, ANKRD6, CD8A, CASP6, GGA1, PPFIA3, LEMD2, BRIP1, SIKE1, IGF1R, TMEM168, NAB1, PATL1, CHSY3, ABCC9, TMEM120B, FAM222B, BRD7, AMZ1, FGFR1OP2, SELPLG, KIF1C, RSBN1, CNOT6, ALDH3B1, TMED9, RNF14, PURG, TGFA, YTHDC2, PPP1R3E, TRIM58, SLC4A4, CNN3, SYNM, CHIT1, ENTPD5, POGK, GPATCH8, LDLRAD4, F11R, TRIM33, CHRND, DLD, MPLKIP, ZFX, INSIG1, KCNJ1, KXD1, TRIM67, PARP1, STMN3, CASP10, BCL11B, KCNJ15, MGAT1, TET1, LARP4B, SMIM22, SNED1, CFAP418, ZNF559, DIRAS1, EPHX2, HIPK1, NUDT3, FBXL20, DMBX1, PBX3, WNT5B, ZFAND2B, ERCC6, BTBD9, PPARA, OSBPL5, CCDC66, DNTTIP2, ZDHHC17, TGFBRAP1, DOT1L, LYPD3, CYP8B1, CA5B, RANBP2, KIF17, RBMX, MXRA7, MKLN1, TSEN15, CHD2, NF2, PLXNA1, DMWD, MAU2, TTLL12, CLIC4, ZBTB7C, CAND1, TRIM25, ATG16L2, ATP2B4, BTN3A1, POLE3, NECAB3, GCSAM, PPP2R1B, RAD54L2, TRAF3, ARL8B, MYOM2, SLC38A2, FXR1, AGPAT3, LIG3, GID8, ENO2, PXT1, SETDB2, ZNF573, ABI2, CBL, CHRNA7, VMA21, SCRT2, GAL3ST3, ZBTB11, TTC23, ZC3H13, OXSR1, NXF1, PLCH2, ANGPTL5, METTL9, C3AR1, CBX6, IL17RD, MKNK1, SDHC, ST3GAL5, ZBTB4, JAM3, TNFSF13, FSTL1, SLC6A12, TPM2, DAZAP2, HSPB7, WDR82, TNFRSF10A, ANKFY1, ZSWIM3, BCR, STAMBPL1, ZNF233, ZNF697, IRAK4, ZNF774, BMP3, NPEPPS, ATF3, HYCC1, EMCN, RBM12B, TMCC2, NKD2, TRIM46, SPSB1, PAX7, ANKHD1-EIF4EBP3, CEP78, ERP44, MAPKAP1, SMC2, ZNF446, TPGS2, HNRNPUL2, ARHGAP12, WBP2, ZNF395, NCF2, ELF2, PPP1R3D, ONECUT2, TMEM144, RBL1, CDK5R1, CARF, CDK9, NDUFA5, LANCL3, ZNF555, APBA1, ADAM11, MIPOL1, CSNK2A1, ATG2B, CD96, PLP2, ZNF45, ZNF154, TRIP12, GLCCI1, FAM114A1, PCSK6, RNF168, REEP5, CXCL11, VGLL4, POLA2, TRIM66, PSKH1, SLC43A2, SAMD9L, TMEM131, NDUFB5, FBLN1, CCNG1, ENTPD4, LPP, DNAJC5, TMEM97, PCDH1, PIAS1, EIF5A2, SLC38A1, ACER3, GALNT3, ARL6IP4, PRDM4, POLR2M, MAP3K9, NFATC2, ST7, FAM110C, SLC26A9, SLC1A2, CDHR3, APTX, USP51, MIS12, ATP2B2, LRRD1, RNF167, CTSK, AMER2, PIK3R3, KCNQ2, ESRRG, RBMS2, ZNF177, TRMT13, TMEM170B, ACTRT3, DNAJC15, USH1G, CHCHD5, ZNRF2, SOX7, VTI1A, TMEM218, TMEM255B, LZTS3, KCNK6, WDR3, CAMK2D, ATG9A, NOTCH2, RUNX1T1, MRPS18C, TSPYL6, MRAS, TMEM237, ERLIN2, DLEU7, KCNJ12, TAP2, COXFA4, CNTLN, BAALC, PTCHD4, SMDT1, ATF6, GRINA, B3GNT9, MYO5A, TACR2, CCDC144A, TCF21, SAMD12, MTR, SPTSSB, NDST1, SCTR, KLHL36, FOCAD, ETNK2, SPRR1A, SLC25A26, PKIA, NDE1, UBE2N, RAB3A, ZNF710, AGMO, ATOH1, SLC25A15, PNPLA3, MOCS2, IRS1, ILF3, PTGER3, RSBN1L, CD5, KIN, CLCF1, RBMS1, CDH24, HEATR6, GBGT1, TSNARE1, PDE4DIP, GALNT2, SMCHD1, LGI2, RSU1, RNF207, BCL2L12, NACC1, ZC3H6, KBTBD2, ACSS2, PDE4A, NUDCD3, CYTH3, PAK2, IGFBP5, NAPG, ACVRL1, CISD2, MOSPD1, PPM1B, USP9X, NDUFS7, SHROOM4, KIF5B, UBR1, S1PR4, RBBP8, GIMAP8, FSCN1, TANK, ZSCAN32, PANX1, ZNF549, CIITA, UBE2D2, TMEM183A, PDCL, CHTOP, RAB32, CYFIP2, CDK19, ZNF652, SEC24A, STRN3, RRP1B, PPP4R1, SPEM1, TTC38, ST6GALNAC5, APH1A, TCF12, SCNN1A, GATA3, TBCEL, TADA3, MAFG, TPP1, CALM3, PAOX, ATP2C1, CNKSR3, NDC1, TMED7, DCUN1D3, CCDC120, FAM3A, DCT, SEPHS1, TGFBR2, CD55, NR4A3, FKBP7, TBC1D2B, MAP3K7, TSPAN2, AMBRA1, COQ7, CDKL1, TLCD2, SLC7A2, HS3ST5, ENDOV, KLHDC7A, C18orf54, ZNF70, KCNE1, TMEM69, NCALD, CLDN15, HMG20A, RDH11, VAV3, SLC37A3, CTDSP2, BAP1, CHP1, GSTK1, SRSF5, TMEM201, GNA12, PANK3, SLC34A2, SP3, GIMAP1, MEX3C, THOC3, PLCB4, CRACD, BCL6B, LDHD, RASGEF1A, POLL, INTU, ANKHD1, PPP1R11, ZNF275, SMC1A, ULBP1, SERPINB5, ACSL6, ZC3H4, IL12RB2, TERT, PLBD2, SP1, GRP, NAA25, TTC3, CHD3, FLRT2, SRF, PLCH1, FSD2, SLC25A33, RNF114, NAALAD2, PPME1, TAF1, ZHX3, MTHFD2L, PPM1A, ITGA3, LNX2, KCNJ2, CDON, GCNT4, GLUL, SLC8A1, CGGBP1, HES6, TIPE3, NR2C1, GFM1, TXNDC5, CYB5A, NSMAF, KIF13A, RNF214, SERF2, ECHDC2, NREP, WDFY2, IMPG1, PCDHB5, SERPINA4, CD99L2, LHX4, AGPS, OSBPL3, DCX, PAX8, SACK1A, TGS1, GEMIN4, HOXB3, HSPA5, PRR18, KLF13, ARHGAP29, KIRREL3, GRK5, FAXC, RAB15, ALKBH2, SCARB2, MTHFD2, TBC1D12, SLC44A1, IKZF5, ARSK, ARL5C, DR1, ZFYVE28, PDE6C, SKIC3, CD2BP2, TRABD2B, SLC19A2, TRPA1, INHA, PTGES3L, CYB5B, GTF2E2, ASB8, SLC39A3, COMMD1, LIF, MYO1F, SLC10A6, PLN, GPR157, OST4, HELZ, EFCAB6, SMG1, NIPAL3, KCNA6, IKZF4, NID1, MEGF9, BLOC1S3, SLC23A2, IARS1, TACR1, CDC14B, KIAA0825, PMEL, C1orf226, SNAP29, ANKRD50, RASSF2, PEX19, THRA, POLR1A, UBR5, SLC25A19, CARD8, NR1H2, G3BP1, NEK10, RALGPS1, SMNDC1, SMO, RHOH, ARHGAP26, S1PR5, PURB, PIAS3, EIF3H, PALM, NHP2, LDB3, PEX26, PTK2, HS1BP3, SLC46A2, MRTO4, ASB16, HSBP1, CTDSPL, SOCS5, EIF2AK4, IWS1, FGFR4, LRRC3, YAP1, FBXL2, TGFBR1, L3HYPDH, PHACTR1, ARHGEF2, SORT1, SLC5A1, AIG1, TGFB2, ACHE, DDX21, KIAA0930, GOLGB1, NFATC4, FEM1A, ECSIT, MCTS1, BNIP3L, RGS9BP, GINS1, QSOX2, PRR14L, SERPINH1, SLC6A11, SERPINA1, RAB11FIP5, A1CF, RUSC1, APH1B, SLC35D4, QNG1, TFRC, EIF4EBP2, FAM131B, RBBP9, COMMD7, DPH1, OTOF, CEP41, ZNF148, KDM4B, VANGL2, DKK3, LBX1, CHMP4A, LBH, MELK, MIOS, SEC14L6, SLC3A2, ANKRD16, GLIS2, IDE, PRP4K, ANKRD46, PARVA, VCAN, HSD17B13, WDR33, NDST3, FAM114A2, SSBP3, PAQR4, PBX1, SPATA2, ZBTB44, ASB15, TNS3, ZNF568, BAHD1, PAMR1, PSME4, GRIN2B, ALDH1A3, ZNF75A, MFAP4, COL9A2, STON2, MMEL1, WDR59, CNNM2, CSF1, SCRN1, NPL, LAD1, CASP9, SPG7, B2M, ACRV1, TBC1D19, AGFG2, RYK, SMARCD1, PCBP3, APOLD1, MRGBP, TCHP, SERINC1, GNAQ, PRKCB, RNF113B, GLRA3, NT5DC1, PRR13, NAALADL1, SFMBT2, CNTNAP2, SH3KBP1, PRRG1, LRG1, BLTP3A, AP1M1, RAP2B, FRMD8, ZNF101, ARF4, GIGYF1, PIN1, DTNB, YES1, VCPIP1, FREM2, IPO7, DDX41, DHRS7B, BCL2, ERCC4, SGPP2, AGO1, SLC35A5, KLHL5, FNDC4, DDX10, PLAG1, MIB1, IFNAR1, PLA2G4A, ZBTB8B, NUDT16, ZNF385A, H6PD, ARPC5L, RC3H1, CENPI, BCAS3, TMEM213, NOD2, EVC, PFN2, NTRK2, MBD3, GEN1, PAN2, CDKN3, TCF24, AKAP19, IGSF9B, NLN, TUBGCP2, PTPRJ, C8orf58, CHST12, SH3GLB1, PAPOLA, MIER2, DPH2, ENTPD7, UBLCP1, PSME3, GNAO1, TADA1, CDKN2AIP, ANKS1A, LIN9, MAZ, AKR7A2, AIF1L, C18orf21, SYNPO2, HIP1, CNFN, MYL4, ZNF805, MED28, RAET1E, MCM6, GINS2, UTRN, LRP10, SERP1, ZC3H8, UBA2, TFPI, MEX3B, RAB5C, KDM2A, CDH4, PTCD1, BNC1, XCR1, HAUS5, RIMKLA, KCNB1, ZNF277, H1-7, SYT13, HDAC5, SARDH, BOC, NFYB, GMPR, GDPGP1, EIF2S3, SP2, LLPH, PPIF, ZFP91, RNF126, WIPF1, VAX1, SLC16A7, SEC23IP, EDA, DNAJB13, STX7, CCBE1, PMM2, MAPRE2, SOX6, KDM3B, KCTD2, PPAT, RNF19B, ZBTB1, PARP11, SLC4A7, PANK1, CLMN, DARS1, HRH2, HRK, SP110, FAM120AOS, FAM110B, GDF5, ABCF1, TMED3, DIAPH2, GNAL, PLAGL2, HERPUD2, TMPPE, RAB4A, BCKDHA, PCP4L1, ITPKB, ADAM9, SMG9, RPS6KB1, HTT, NUMA1, FAM229B, POM121L2, RNF20, UNC5CL, KSR1, VPS18, KIAA1549L, CRLS1, CPLX2, NAA38, APCDD1, PURA, UBE2D4, TCIRG1, ZBTB38, C3orf80, GTF2F1, TCP10L, FOXB1, CENPL, ADAM19, IGSF8, ZNF616, NPHP4, ZSCAN2, LCORL, MAP4, IRAK3, CLN8, C1orf21, WDR72, RETSAT, ZNF792, EHD1, NBL1, SSX2IP, JDP2, EPB41L4A, EVI2A, ARFGEF1, SCAMP5, PAX9, NANP, OPA3, GLI3, KANSL3, IPO11, SLC43A1, ENSA, NFE2, PVALB, ZNF365, LTN1, USP2, RNF111, SIN3A, ZNF264, NUB1, PLCXD1, CCNT1, PNPLA4, TSPYL1, EPHA3, PRDM13, ITSN1, CCNP, AP3S2, GNPTG, HGFAC, TTC9C, ANXA11, ST8SIA5, STRN, GABRA2, FOXP2, PARVG, BLOC1S4, CDK5RAP2, C1orf198, PUM2, NAT9, ABHD5, MAPK8, KIF16B, VPS26A, THSD7A, KLF2, NFIA, WDR47, C5orf22, TMTC2, DCAF7, ACTR2, DLG3, SAYSD1, MDM4, DGKI, KLHL42, PDE1C, ZNF284, PSD3, NIN, PSMA4, ATG2A, DNAJB12, CD72, NAA35, NUCKS1, FZD5, XIRP1, PIK3CA, TBC1D16, CNP, GJB3, EHF, GPR61, DPYSL2, ZFP62, TP53AIP1, SLIT3, DESI1, SHB, ARSD, PSMG1, SCIMP, STK35, TANC2, COG6, NSD1, SZRD1, TNFSF15, BTN2A2, TMC6, LRRC8E, CAV1, CARNS1, AK3, NETO1, RELB, ZNF592, CENPP, PAWR, ANKLE1, TEX22, SMUG1, FADS3, SEMA6D, L1CAM, CLCN2, TRIM23, SRSF1, ZMYND12, CPA4, DNAJC10, TCEA3, TNPO3, HMX1, UCHL1, SZT2, SPC24, ZBTB42, DET1, POU4F2, ELP4, DNAI1, IGLON5, HSP90B1, PCSK7, CNDP2, CLASP2, RHBDL3, PRNP, PPP1R15A, CACNG7, NAPA, GZF1, PRMT3, SC5D, SSH2, C4orf36, KPNA1, LCA5, VOPP1, GAD1, POLR2F, ANKRD36, ZNF146, PHF6, BNC2, INPP5B, AOC3, TBPL1, ITGB8, LAMP2, SMIM9, CHAMP1, CALU, CRTAP, CTNNA3, NOTCH3, HIBCH, ARSB, TRAM2, UBE2QL1, GRIN2C, CCDC34, CAPG, MGRN1, UBASH3B, ACE, MAFF, PARVB, ZFP36, WDFY1, RFFL, PWP1, TP53TG5, CYP4F12, C18orf32, AGTR1, RREB1, OAS3, RIPPLY3, CCR7, TAB1, TSN, KIF1B, DAB2IP, MOB1B, RB1, CCSER2, CSTF2T, ASXL1, MAPK6, TNFSF12, CNOT8, THEM4, BDKRB1, SH3PXD2A, NCR3LG1, TAL1, SLC44A2, GABBR2, ZNF383, FAM53C, PDE4C, NME6, DNPEP, CAMKK2, RPL7L1, VDAC1, RCAN1, ACO2, HOXB5, SQSTM1, LUC7L2, EOLA2, RANBP10, LINGO3, IPCEF1, ZBTB37, GUCY2D, UHMK1, DNMT3A, RHBDD1, PTAFR, EHHADH, SMYD5, HUNK, RNMT, ZNF83, AFAP1, SRP14, FAM204A, GTF3C6, CCDC74A, CPED1, YIPF5, FLOT2, KCNMA1, C2CD4C, UGCG, ALPK3, GGT7, ARRDC2, CYB5R4, TUBB3, CCDC57, KIF27, ZNF106, SEC14L2, HJURP, RALGAPB, RNF182, MERTK, ZNF185, TTC39A, DISC1, ALDH4A1, TNS1, DHCR7, LRIG3, SSTR5, DNAJC22, ENTREP2, EDEM1, SKI, RYBP, MRPL12, SETBP1, SCUBE3, IBA57, TMEM184C, AVPI1, KCNJ6, ATOX1, ZCWPW2, ADCYAP1R1, BMP8B, U2SURP, ANKRD12, VSNL1, SFXN2, TRNT1, CBS, TRIO, POLE4, MICAL3, ZNF263, BCCIP, ASB1, ASB7, FCHO2, FOSL2, SLC6A6, KIAA1143, GTF2A1, CUL5, OSBPL11, COL2A1, AGPAT4, PCM1, WDR45, SBNO1, COL6A2, ZNF480, DBNDD1, RLIM, SKA3, H2BC11, GDAP2, JMY, RAPGEF3, HHIP, FOXN3, NCAPG2, MTMR12, RMND5A, ASH1L, SPTLC2, SPAG9, ERI1, FAM120C, HELLS, IRAK1BP1, ZNF211, YWHAB, NOX5, CHRFAM7A, AP3D1, HHIPL1, PAIP2B, IKZF2, NDUFA3, H2BC5, LYRM4, CWC27, FBN1, ELOVL7, RFC5, DCP2, SLC6A15, PAX2, CAMK2N1, ZNF699, ACTR1B, DCUN1D5, ICOSLG, TMEM43, TVP23C, SLC29A4, DPY19L4, KLF4, C1orf52, CNTN2, IL21R, PAK1, SNAP23, BAZ1A, TP53I11, HDAC8, GSTM5, ERCC2, PARP14, SLC36A1, SERPING1, MYO5C, SECISBP2L, SLC67A2, TMEM117, CAPZB, XPO7, TMEM132B, DSEL, VSIG10L, SPECC1L, PRPF40A, C2orf66, SYNJ2BP, DNAL1, TMEM143, DPY19L3, EOLA1, ORAI2, PIM1, NQO1, CCNI2, POU6F1, FNBP1L, TMEM178B, SRPX2, CACNA1E, INTS2, SLC26A2, EDAR, ZNF524, YPEL2, IST1, RNF213, RC3H2, LSM11, CRYZL1, BCAT1, SEL1L, NAA15, LASP1, HOXB13, CDH26, NUP85, BCL2L1, XRCC5, RPP14, ITFG2, IKZF3, FKBP5, FZD2, MAPK14, LEF1, DYRK1A, PPL, USH2A, CCNT2, CDADC1, GYS1, HSP90AA1, NAGA, ARL6IP1, ZSCAN12, GART, SLCO2A1, FBXL14, IL17RE, PGR, SEC31B, KCNAB3, STEAP2, RAB26, FZD4, FYRD1, SLC8A3, ATP6V0A2, SLC16A12, NDFIP2, FHIP2B, KIAA1328, SF3B3, RSPRY1, MBP, ZNF782, GPR180, MYLK, CRKL, POTEG, FOXD4, EFHD2, IFNAR2, BAG4, NXN, RNF185, ITPKC, ZNF134, LARP1B, RAB10, ZNF703, ANKRD28, RASL11B, MVB12B, SLC35B3, ZNF512, SNX11, TBATA, PPP5C, GLO1, LMNB1, CFL2, BEND4, C1QTNF3, GARIN1A, ZNF599, FKTN, KSR2, CD99, INTS4, KIF23, THSD4, FXN, PCDHB15, APOL6, WNT2B, GPC3, PER1, ZEB2, YIPF4, PSD2, GALNT9, SH3BP4, R3HDM2, NFAM1, TMEM65, RBM23, RPL23, PCGF5, KLHL18, CAMSAP1, KNTC1, PRPF39, DDX19A, GADD45G, ZXDA, GLB1L2, ZNG1A, ERLN, ICA1L, PTPRG, GPR107, WDTC1, POLD3, RASAL2, DCAF12, RAB42, CYP4A22, FAM168B, TOX, COX11, EIF4EBP3, NOS2, MPI, GMEB1, RAB30, OGT, GJC1, BACE1, ITCH, RAD51C, PRKD3, BTD, KCTD7, MIF4GD, LRIT2, QTMAN, MTHFS, GATAD2B, C1orf35, DCAF12L2, DCAF17, GRK6, NSL1, SPRING1, ASAP3, CPNE5, TRIM14, ZNF611, RAB5B, NLRC5, REL, COA5, DCTN5, SETDB1, NECAB1, ZAR1L, ZFYVE1, CD300LG, PRIMA1, VPS8, LENG1, PCSK9, RNF144A, FUCA2, ZC2HC1C, PHAF1, PIGP, SKP1, TGIF2, TATDN1, RAD18, SH3BP5L, ZNF562, MAP3K2, PLOD1, NOD1, FAM9C, STX5, DHX35, CLOCK, PRDM16, ZNF835, CALN1, BAIAP2, BTRC, CAPN10, ZNF626, CRYAA, OXR1, CHD7, KDM5B, CNTN4, POLR2E, PRSS16, CYTH1, RELA, EFR3B, ROR1, DCPS, ZC3H12D, RP9, TRIM7, TTC9, FBXL16, PHF1, PIGH, WIZ, ACAD8, RFX2, TSPAN14, SCO1, LRRC8A, UGGT1, ATXN7, SLC6A9, IP6K2, NFIC, EVPL, TCEANC, HMCES, HOXD4, MEF2D, GAB1, RBM41, CTAGE1, ZNF460, DCAF5, TSKU, CACNB1, NKRF, PPTC7, PRKAA2, TMED8, CMTM6, ZNF236, GINS3, ZNF33A, TBX2, SH2D5, SNAPC3, KCNC3, CRK, FBXO45, KDM5C, HMGN4, KCNJ10, SRI, MCM8, C20orf144, DYRK3, GRWD1, UBXN2B, ABL2, AMACR, FAM153A, PPIL4, SERTM1, NKD1, AGTPBP1, LRTOMT, DBT, KLHL15, ASTN1, RALGPS2, AHNAK, PHB1, HPCAL4, CYP2F1, BAZ2B, PML, MAPK1, NF1, CYP26B1, ZMAT2, TRIP6, CUX1, DGAT1, ADAT1, ZBTB22, BLTP3B, SAP30L, ZFP3, ABHD8, ADAT2, RBMS3, RASGEF1B, NUP155, EPHA8, TSPYL4, OGFR, IDS, PPDPF, DESI2, PDE4D, TRDN, ZKSCAN1, STAU2, NADK, BNIP2, NLE1, PAFAH1B2, TC2N, NTM, SEMA4D, MCMDC2, ZNF226, NRG2, WIPI2, PRSS56, ZFPM1, GSE1, PHB2, SMURF2, SYNJ2, EBF4, APOBEC2, NFATC2IP, VEGFC, PPM1K, AGO3, TADA2B, ACP6, FZD3, C6orf141, CHMP2A, IER5, UBE2J1, SECTM1, TMEM106B, VWA8, ADSL, KLF12, EIF4E, PNPLA7, ADCY9, ASAH2B, CCDC127, DYNC2H1, EIF2AK2, H2AZ2, RGS11, CACNA1I, RUNDC3B, ABCB8, ENDOD1, KCNS2, ZNF24, RABGAP1L, PHIP, VAMP8, ANGPTL3, IDH3A, KCNK1, ARHGEF7, KDSR, PSMD9, TSPAN11, MFF, LTA, RPL7, ZNF747, IGF2BP2, HSPA2, ATP6V0E2, ANGEL1, CFAP263, MTMR1, ATG4C, GPR153, LMF1, TBC1D30, HDLBP, TRPC5, ABCG8, BCAP29, RPP30, TSPAN5, DCK, TRAPPC2L, JAKMIP2, CHRNB4, CHST3, ESYT1, SBF1, EMID1, GLIS1, NCK1, SSU72, GPAM, DENND3, SCUBE2, MMAA, MAGI1, PHF19, NOVA2, PGAP2, NECAP2, LEMD3, ZNF737, LEPR, ANO6, TTC7A, CLPP, H2BC15, TAB2, KCNAB2, MSH3, ZNF641, PSEN1, SPIB, ZNF426, UBE2W, SCN2B, ZMAT3, IKZF1, ST7L, C7orf25, MAML1, GPATCH2L, EIF2AK1, SRD5A1, RNF141, POLR2J3, HS6ST3, GLG1, PKP1, TMEM50A, EXOSC2, PTK2B, PAFAH1B1, MRPL44, TCOF1, A2ML1, TRIB2, SAV1, TRIM38, TMED10, PCED1B, RGS16, CA7, SYNC, SPICE1, KLHL3, ITGA8, TTLL6, SLC25A34, C12orf60, SRSF9, SNX33, CCKBR, WHAMM, ISY1, DPYSL3, CENPO, E2F1, EPS8L1, CTSB, CARD14, RXRA, HSPA14, SCN4B, RAPGEF5, RRM2, FBLN5, AGAP1, RFX7, ADD2, ERCC8, SEMA4C, EMC1, ALDOC, STX17, CEP43, GIGYF2, LZTS1, CCDC69, NPFFR1, IFFO2
Column: 41467_2020_16533_MOESM4_ESM.xlsx-Figure_S6b-miR-7

Paper: PMC7265490 (part 1 of 3)
